Paper: PMC10912761
Source: Rummagene, which extracts columns of genes from supplementary tables. Genes are given as human symbols even where the study used another organism, and not in the table's order.

Column: 41598_2024_Article_51265.nxml-Table_2-Feature_gene_pair
Genes (9): THY1 PTPRA RPLP2 PPIC PCOLCE2 EIF2AK1 KDSR PRDX4 GDF15

Column: 41598_2024_Article_51265.nxml-Table_2-Unnamed_2
Genes (9): ADAMTSL2 ASAH1 FCN3 C7 FCN2 F8 DPT DBH CHST4

Column: 41598_2024_Article_51265.nxml-Table_5-Gene_name
Genes (18): ADAMTSL2 FCN2 C7 DPT FCN3 PPIC KDSR PTPRA F8 GDF15 ASAH1 PRDX4 RPLP2 THY1 PCOLCE2 CHST4 DBH EIF2AK1

Column: 41598_2024_51265_MOESM1_ESM.xlsx-Table_S3-Unnamed_1
Genes (22): DHX8 THY1 PRKAG1 IFNGR1 TMEM70 RPLP2 DNASE2 SNTB1 EIF2AK1 TPST2 SMIM7 PTPRA PON2 MLEC PCOLCE2 PRDX4 KDSR HTATIP2 MRPS28 GLA CLDND1 MTX2

Column: 41598_2024_51265_MOESM1_ESM.xlsx-Table_S3-Unnamed_2
Genes (12): FCN3 F8 PAMR1 SFRP5 CXCL12 DBH DPT ADAMTSL2 FCN2 CHST4 C7 PTPRCAP

Column: 41598_2024_51265_MOESM1_ESM.xlsx-Table_S5-Table_S5_Table_S5_Detection_of_34_secreted_genes_in_blood_from_HPA_database
Genes (34): SFRP5 F8 IFNGR1 PTPRA CLDND1 RPLP2 MTX2 DHX8 PRKAG1 THY1 MLEC DPT TPST2 PRDX4 MRPS28 PTPRCAP DBH FCN2 CHST4 FCN3 SNTB1 C7 ADAMTSL2 DNASE2 PON2 KDSR HTATIP2 PAMR1 PCOLCE2 EIF2AK1 CXCL12 GLA TMEM70 SMIM7
